Paper: PMC4475352
Gene lists read by software from the paper's tables and supplementary files (Rummagene). Names were converted to human gene symbols, whatever the organism studied; row order is not kept.

Column: v1.xml-Table_2-Unnamed_2
Genes (16): ABCB1, ABCG2, ACE, ADD1, ADRB1, ADRB2, CYP2C19, CYP2C9, CYP2D6, CYP4F2, HMGCR, KIF6, LTC4S, MTHFR, SLCO1B1, VKORC1
